Gene lists read by software from the paper's tables and supplementary files (Rummagene). Names were converted to human gene symbols, whatever the organism studied; row order is not kept.

Genes (35): ALK, BLK, BTK, CSK, DDR1, EGFR, ERBB2, ERBB3, ERBB4, FGFR1, FGFR2, FGFR3, FGFR4, FLT1, FLT3, FLT4, FRK, HCK, IGF1R, INSRR, ITK, JAK2, KDR, LTK, MATK, NTRK1, NTRK2, NTRK3, PTK2, PTK2B, RYK, TEC, TXK, YES1, ZAP70
Column: jciinsight-8-163763-s221.xlsx-15min_PTK-Kinase_Name; jciinsight-8-163763-s221.xlsx-30min_PTK-Kinase_Name; jciinsight-8-163763-s221.xlsx-60min_PTK-Kinase_Name
Caption: Supplemental data set 1

Genes (51): ARAF, ATR, BRAF, CDK10, CDK14, CDK15, CDK17, CDK2, CDK3, CDK4, CDK5, CDK6, CDK7, CDK9, CDKL1, CDKL2, CDKL5, CHEK1, CHEK2, CILK1, COQ8A, DAPK2, DAPK3, DCLK1, MAPK1, MAPK10, MAPK14, MAPK15, MAPK3, MAPK7, MAPK8, MAPK9, MAPKAPK2, MAPKAPK3, PAK1, PKD1, PRKG1, PRKG2, PRKX, RAF1, ROCK1, ROCK2, RPS6KA2, RPS6KA3, RPS6KA4, RPS6KA5, RPS6KL1, SGK1, SGK2, TBK1, TEX14
Column: jciinsight-8-163763-s221.xlsx-15min_STK-Kinase_Name; jciinsight-8-163763-s221.xlsx-30min_STK-Kinase_Name; jciinsight-8-163763-s221.xlsx-60min_STK-Kinase_Name
Caption: Supplemental data set 1

Paper: PMC10070108
